Paper: PMC2707382
Source: Rummagene, which extracts columns of genes from supplementary tables. Genes are given as human symbols even where the study used another organism, and not in the table's order.

Column: 1471-2164-10-264-S4.xls-NewCassetteExonRelativeToRefSeq-New_cassette_exons_found_inside_an_intron_represented_in_RefSeq_with_454_support_for_the_two_bordering_gt_ag_intron-exon_boundaries
Caption: Using these criteria, the 3.6 million MAQC reads recovered over 60% of the 199,**4**  Additional file 4New Cassette Exons and Skipped Exons. The first Worksheet of this MS Excel file contains the genomic locations (by chromosome number and position) and the identities of the supporting reads for each end of the 912 new cassette exons found inside of a RefSeq intron identified by the stringent AceView alignment of the 3.6 million reads for the MAQC A and B samples generated in this study. The second Worksheet contains the locations of the 249 novel candidate cassette exons that had not been previously identified by either RefSeq or AceView. The third and fourth Worksheets provide the genomic locations and supporting reads of the 504 new skipped exons absent in RefSeq and the 192 novel skipped exons missing from both RefSeq and AceView. The sequences for the supporting reads for each exon boundary can be found in the Short Read Archives Accession Number [NCBI:SRA003647] with the assistance of the Supplementary Table in the Additional file 1. The last two Worksheets provide a list of diseases associated with the gene loci where these new cassette and skipped exons are found  Click here for file
Genes (766): AAMDC ABAT ABCA5 ABCC1 ABHD18 ABI2 ABLIM1 ACAD11 ACAP2 ACBD7 ACSS2 ACTR3B ADCYAP1R1 ADD1 ADD3 ADGRF5 ADIPOR2 AFAP1L2 AGAP1 AGAP3 AGAP4 AGFG2 AIFM3 AIMP2 AK2 AKAP8L AKT3 ALDOC ALG13 AMMECR1L AMN1 ANAPC4 ANAPC5 ANAPC7 ANK2 ANK3 ANKRD28 ANLN AP1S2 AP3S1 AP5M1 APOL2 APPBP2 ARAF ARGLU1 ARHGAP21 ARHGAP23 ARHGAP44 ARHGEF10L ARIH2 ARL16 ARL6 ARMC6 ARNT ARPP19 ARPP21 ARSG ASRGL1 ATG13 ATG4B ATG4C ATN1 ATOX1 ATP13A3 ATP1B3 ATP2C1 ATP5PF ATP6V0A1 ATRIP ATXN2L ATXN7 AURKB BAIAP2 BCAS1 BCL9 BCLAF1 BDP1 BEND6 BICDL1 BLM BLTP1 BNIP2 BPTF BRK1 BRSK2 BRWD1 BTAF1 BTRC C1D C1orf52 C2CD5 C6orf89 CADM1 CADPS CALM2 CAMK2D CAMSAP2 CAMTA1 CAPN1 CAPZB CARS2 CBR4 CBS CCDC77 CCDC85A CCDC88A CCNB1IP1 CCNL1 CCP110 CCSER2 CCT7 CD55 CD9 CD99L2 CDC25B CDH4 CDK11A CDK13 CDK16 CENPF CENPK CEP192 CEP83 CEPT1 CERS5 CERS6 CHCHD3 CHD1 CHN1 CHORDC1 CIAO2B CIBAR1 CLASP2 CLCC1 CLIP1 CLTC CLU CMC2 CNNM1 CNOT4 CNPY3 CNTN1 CNTN2 COA1 COA4 COBL COG2 COMMD9 COPS4 COQ2 COX17 CPAP CPNE3 CPS1 CRAT CRK CSAD CSE1L CSNK1D CSNK1E CSNK1G1 CSTF3 CTNND2 CTSC CWC25 CWC27 CYFIP2 DAAM2 DAP3 DBN1 DCAF6 DCLK2 DCLRE1C DCT DDHD1 DDX27 DDX46 DDX50 DDX60L DEGS1 DENND1A DENND4A DESI2 DLG1 DMKN DMPK DMTF1 DNAAF11 DNAJC12 DNAJC2 DNAJC5 DNAJC6 DNAJC8 DNM1L DNM3 DNMT1 DOCK10 DOCK3 DOCK9 DOP1A DOP1B DPF2 DRAM2 DROSHA DST DTNBP1 DTWD1 DUT DYNLRB1 DZIP1 EAPP ECT2 EDEM3 EDRF1 EEF1D EIF2AK3 EIF2S2 EIF2S3 EIF4A1 EIF4A2 EIF4B EIF4G1 EIF4G3 ELF2 ELK1 ELOC ELOVL5 ELP1 EMC1 EML2 ENO3 ENPP2 ENPP5 EPB41L3 EPN1 EPRS1 ESPN ESYT2 ETFDH EVI5L EWSR1 EXOC1 EXOC6B EYA3 EZH2 FAAP20 FAHD2A FAM135A FAM162A FAM168A FAM204A FAM227B FBH1 FBL FBXO9 FBXW11 FDPS FERMT2 FEZ1 FHL1 FIP1L1 FLNA FMNL2 FMR1 FNBP1L FRA10AC1 FUZ FYN FYRD1 GALNT11 GALT GAS2 GDPD5 GK GLIPR1 GLIPR1L2 GLMN GLRX3 GOLGA2 GOLGA8A GOLGB1 GOLT1B GORASP2 GPBP1 GPHRA GPHRB GRAMD1B GRIN1 GRIPAP1 GSDMB GSN GSTO1 GTF2H2 GTF3A GTF3C5 HDHD2 HGSNAT HLF HMOX2 HNRNPAB HNRNPC HNRNPD HNRNPLL HSD17B4 HSP90B1 IBTK IDH3A IDS IFNGR2 IFT38 IFT52 IGF2BP1 IGSF1 IL13RA1 ILF3 IMMP1L IMPDH2 INO80E INTS10 INVS IQSEC2 ITGB1BP1 ITGB3BP ITGB5 ITPR1 ITPRID2 IVNS1ABP JAKMIP2 JMJD6 KANSL2 KANSL3 KARS1 KCNJ16 KCNMA1 KDM1A KDM3A KDM6A KIF1A KIF1B KIF1C KIF21A KIF23 KIF3A KIFAP3 KIFC3 KIN KLHL24 KMT2C KNTC1 KPNA6 LAMTOR5 LCLAT1 LIN7C LMBRD1 LMTK3 LONP2 LONRF1 LRPPRC LRRC40 LSM14A LTBP3 LUC7L LUC7L3 LYRM4 MACF1 MAP4K4 MAP7D2 MAPK3 MAPK7 MAPK8IP3 MAPK9 MARK3 MBD1 MBD2 MBNL2 MCF2L2 MCUR1 MDN1 MED24 MICAL3 MICU1 MKNK1 MLF1 MLPH MMAB MNAT1 MOBP MORF4L2 MRPL20 MRPL48 MRRF MSANTD2 MTA1 MTHFD1L MTIF3 MTRR MTUS1 MYB MYH10 MYL6 MYL6B MYNN MYO9A MYO9B NAA16 NAP1L1 NCAPG2 NDUFAF5 NDUFAF6 NDUFS4 NEDD4L NEDD8 NEMF NETO2 NF1 NFASC NFIB NFIX NFYB NGLY1 NIN NIPBL NIPSNAP3A NISCH NKAIN2 NKRF NKTR NLE1 NMRAL1 NOC3L NOL8 NOMO2 NOP16 NOTUM NOVA1 NRBP1 NRCAM NRG4 NRXN3 NSD2 NSRP1 NT5C2 NT5C3B NUB1 NUBPL NUCB2 NUP42 OCIAD1 OLFM1 OSBPL9 OXR1 P4HA2 PAAF1 PABIR2 PACS2 PARP4 PARPBP PAXBP1 PBRM1 PCBP4 PCCB PCM1 PCP4 PDE8A PDZD11 PEDS1 PEDS1-UBE2V1 PFKL PHB1 PHC3 PHF20 PHF21A PHIP PHPT1 PI4KA PICALM PIGP PIGU PIGX PIKFYVE PIP4K2A PIP5K1A PJVK PLCB4 PLEC PLEKHA1 PLEKHA3 PLEKHA5 PLEKHH1 PLS3 PLSCR4 PNPT1 POLB POLR2G PPFIA4 PPIA PPIG PPIP5K2 PPP1R21 PPP2R2A PPP3CB PPP4R1 PPP4R3B PPP6R2 PRDM2 PRDX4 PRKAR1A PRP4K PRPF18 PRPF38B PRPF4 PRUNE1 PSD3 PSMA2 PSMD6 PSME3IP1 PTCH1 PTGR1 PTK2 PTOV1 PTP4A3 PTPRA PTPRD PTPRF PTPRM PUS7 PXK QKI R3HCC1L RAB11FIP3 RAB1B RAB3GAP1 RAB5IF RALB RALGAPA2 RALY RAP1GAP RAP1GDS1 RAPGEF4 RAPGEF6 RBFOX2 RBM25 RBM26 RBM39 RBM4 RCN2 REEP3 RELCH RER1 REV1 RGPD3 RGPD4 RGPD5 RGPD6 RGPD8 RICTOR RIF1 RNF157 RNGTT RO60 RPAP2 RPN2 RPRD1A RPS11 RPS24 RPS27 RPS3 RPS6KB1 RPS6KB2 RPS9 RSRC2 RSRP1 RUBCN RUFY3 RWDD1 RXYLT1 S100B SASS6 SAT1 SBF1 SCAMP5 SCN3A SCRIB SDHAF4 SEC11A SEC24C SEC31A SELENOO SETD5 SFT2D1 SGCB SGCE SGF29 SGO2 SGPP1 SH3GLB2 SH3KBP1 SH3PXD2A SHLD2 SHMT1 SHTN1 SLAIN1 SLAIN2 SLC18B1 SLC1A3 SLC20A1 SLC25A12 SLC25A29 SLC25A32 SLC25A40 SLC25A44 SLC27A1 SLC39A10 SLC43A2 SLC6A7 SLC9B2 SLIRP SLMAP SMAP2 SMARCE1 SNAP25 SNRPN SNURF SNX2 SNX4 SOBP SPAG9 SPARCL1 SPDL1 SPIRE1 SPOCK1 SPPL2A SPTAN1 SRC SRCIN1 SRD5A3 SRGAP2B SRP9 SRPK2 SRRM1 SRRT SRSF11 SRSF7 SSBP1 SSR1 ST7 STAU2 STMN4 STRN STRN4 STX2 STXBP5 SUCO SUGP1 SUGT1 SUMF2 SUN1 TAB2 TACC2 TAF1 TAF9 TAMM41 TAPT1 TARBP1 TBC1D15 TBCA TBCEL TBK1 TCEA2 TCERG1 TEAD1 TERF1 TESPA1 TEX264 TFAP4 TFG TFPI THAP12 THOC2 THRAP3 THUMPD2 TIAL1 TIMM17A TIMM17B TIMM23 TMEFF1 TMEM144 TMEM184B TMEM59 TMEM70 TNK2 TNNT1 TOMM20 TP53 TPP2 TPRKB TRA2A TRA2B TRAPPC8 TRIM23 TRIM33 TRIP12 TRMT11 TRPC1 TSC2 TSPAN31 TTC19 TTC7B TTC8 TTLL5 TTLL7 TWF1 U2AF1L4 UAP1 UBA2 UBAP2L UBE2J2 UBR5 UCHL5 UGP2 UHRF2 UQCC2 UQCRH USO1 USP15 USP28 USP48 UTP6 VKORC1 VMA22 VPS4B VPS54 VRK2 WAC WARS1 WASF3 WASHC2C WBP1 WDR19 WDR46 WDR77 WDR91 WHRN WSB1 XPO1 XPOT YAP1 YPEL5 YWHAE ZC3H18 ZDBF2 ZDHHC20 ZDHHC21 ZDHHC7 ZMYND11 ZNF146 ZNF189 ZNF384 ZNF532 ZNF644 ZNF821 ZNG1A ZNG1B ZNG1E ZNHIT1 ZSWIM8

Column: 1471-2164-10-264-S4.xls-NewCassetteExonRelativetAceView-New_cassette_exons_found_inside_an_intron_represented_in_AceView_with_454_support_for_the_two_bordering_gt_ag_intron-exon_boundaries
Genes (219): ABCA5 ABLIM1 ACAP2 ACBD7 ADGRF5 ADIPOR2 AGAP4 AIMP2 AKT3 ALG13 AMMECR1L AMN1 ANAPC4 ANAPC7 ANK2 ANK3 ANKRD28 ANKRD36 AP5M1 APPBP2 ARHGAP21 ARL6 ARNT ARSG ATG4C ATN1 ATP2C1 ATP6V0A1 ATRIP BCL9 BDP1 BICDL1 BLM BRWD1 BTAF1 CAPN1 CCDC85A CCT7 CDH4 CDK11A CDK13 CEP83 CHD1 CLU CNTN2 CPAP CPNE3 CPS1 CREBZF CRK CSAD CWC27 DAP3 DCLRE1C DDX50 DESI2 DMTF1 DNAJC12 DNM3 DOCK3 DOP1A DOP1B DROSHA DTWD1 EAPP EDEM3 EIF2S2 EIF2S3 EIF4B ELP1 EMC1 ETFDH EWSR1 EYA3 FAM135A FERMT2 FGL1 FMR1 GLIPR1 GLT1D1 GOLGA8A GOLGA8B GORASP2 GSDMB GTF2H2 HNRNPAB IDS IGF2BP1 IGSF1 IL13RA1 INTS10 IQSEC2 ITGB3BP ITGB5 ITPR1 KIF1C KIF23 KMT2C KNTC1 LMBRD1 LONP2 LRPPRC LRRC40 LYRM4 MAP4K4 MAPK8IP3 MAPK9 METTL8 MNAT1 MSANTD2 MTUS1 MYL6B NEMF NETO2 NGLY1 NIPBL NIPSNAP3A NKRF NMRAL1 NOTUM NRXN3 NSMCE2 NUB1 NUBPL NUCB2 OCIAD1 OLFM1 OSBPL9 PARP4 PARPBP PAXBP1 PCBP4 PCM1 PDE8A PHIP PI4KA PIGU PIP4K2A PJVK PLEC PLEKHA5 PLS3 PNPT1 PPIG PPP2R2A PPP3CB PRP4K PRPF4 PSME3IP1 PTCH1 PTK2 PUS7 RAB1B RALB RAPGEF4 RAPGEF6 RBFOX2 RBM26 RGPD3 RGPD4 RGPD5 RGPD6 RGPD8 RIF1 RPS11 RPS3 SASS6 SBF1 SCRIB SDHAF4 SEC24C SGO2 SGPP1 SLC18B1 SLC39A10 SLC6A7 SLC9B2 SNRPN SNURF SOBP SPOCK1 SRC SRD5A3 STRN STRN4 STX2 SUCO SUGP1 SYT1 TAF9 TBK1 TERF1 TEX264 TFAP4 TFG THOC2 TIMM23 TMEFF1 TRAPPC8 TRIM23 TRIP12 TRPC1 TSLIG1 TTC7B UBR5 USP48 VPS4B WAC WDR19 WDR46 WDR91 WHRN WSB1 XPO1 XPOT ZDBF2 ZDHHC20 ZMYND11 ZNF384

Column: 1471-2164-10-264-S4.xls-DiseaseGenesWCassettes-disease-associated_genes_where_we_discover_new_cassette_exons
Genes (65): ABAT ADD1 ANK2 AP1S2 APOL2 ARL6 ATN1 ATP2C1 CBS CD55 COQ2 CPAP CPS1 CTNND2 CTSC DCLRE1C DMPK DTNBP1 ELP1 ENO3 ESPN ETFDH EWSR1 FLNA FMR1 FRA10AC1 GALT GK GSN HSD17B4 IDS INVS KCNMA1 KIF21A LRPPRC MLF1 MLPH MMAB MTRR NDUFS4 NF1 NIPBL PCCB PCM1 PICALM PJVK PLEKHA1 PRKAR1A RAB3GAP1 RPS24 SAT1 SGCB SGCE SLC1A3 SNRPN SNURF TEAD1 TNNT1 TP53 TRIM33 TSC2 TTC8 VKORC1 WHRN YWHAE

Column: 1471-2164-10-264-S4.xls-DiseaseGenesWSkippedExons-genes_associated_to_diseases_in_OMIM_where_we_discovered_novel_skipped_exons_relative_to_RefSeq
Genes (32): ACADM ATP6AP2 ATXN1 AUH CADM3 CCND1 CPSF6 DNAJC19 DNMT3B EFEMP1 ETFA FANCL GCSH HAX1 HPS4 MLPH MOGS MPI NDUFAF2 NLGN3 NPM1 OAT PEX19 PEX2 POMGNT1 PSEN1 QDPR SGCE SLC26A4 TNFRSF10B TNNT1 YARS1
